Source: Rummagene, which extracts columns of genes from supplementary tables. Genes are given as human symbols even where the study used another organism, and not in the table's order.

Genes (1654): NAA25 SULT1A4 ZNF181 SLC12A4 CAD PPP4C AKNA NADK PLPP5 PDCD2L OGG1 RCCD1 NUDT22 MAGED4B DNAJC11 KCNK7 FMNL1 ANKRD11 PSD4 MLXIPL TRAF4 REPS1 LSR CNTROB CDK20 WDR73 ILKAP LRAT NPL TRPT1 NDUFS7 SLC66A1 TANC1 MAP3K1 LRRC34 ELMOD3 ZSWIM8 GSTA4 DENND6B CPT1B AAMP SLC7A6OS AFTPH ATRX MAMDC4 ALOX5 NOL3 SNRPB DDX5 MATR3 MXD3 GSDMB GAPDH FNDC4 TMC6 AZIN2 PRMT2 PNISR MAPKBP1 MAPK7 PTPRE MCOLN1 CIMAP3 ISCU ZNF226 ABCG1 TRIM38 GCH1 HDAC7 KRT8 RAB11FIP1 SCML2 NAGA RACK1 ANKRD13B CUL7 BCO2 HERC5 CLK1 HMGB2 BOC FASTK P2RX2 LMLN RAB24 HDLBP RASSF7 CD160 ABCD3 ZSCAN25 SLC2A11 GPS1 TRMT1 ALAD SORBS3 USP11 ZNF76 ARID3B EIF4A2 PLCB2 TRIM3 POLR1C OAT ACTR10 TCIRG1 PDCD2 VPS16 TSSK4 TMEM150A RGS12 WDR81 OGFOD2 EED DGAT1 HOXA1 TAOK2 GSTK1 BUB3 MED25 LYPLA2 SLC46A3 PDHB SORCS1 FUS GCDH ATP5F1D MLST8 TMEM161A RNF207 RABGGTA RRP12 FBF1 SAT2 PSMA4 PRKCG TSSC4 LYSMD4 EIF4G2 WDR90 PCED1A GPATCH2L HDAC10 TPP1 RPS6KB2 ADGRE2 TM6SF2 TNFRSF21 TTC8 PPM1M RPS6KB1 YIPF3 TSLIG3C QARS1 CHTF18 KATNB1 RPL3 AP1G2 MIER1 MTG1 CCDC142 ARHGAP45 HNRNPH3 ATP1A3 CARMIL3 EIF2B5 ITFG2 FBXL15 SLC35B1 SPATA2L SPNS2 BICD2 BBS1 FGD3 ZKSCAN3 FAM50A LMNTD2 EXOC3L1 SIPA1 CAPG ALDH16A1 SEMA4C ADGRB2 CPSF1 FBXO44 TPM1 RABL2A ACP6 MINK1 NDUFB10 PLAGL1 SF3B1 ORMDL1 GPD2 NICN1 CAMKK1 THOC1 PTGR2 KAZN SRSF5 HLA-A PACS2 COMMD4 DXO PODXL TSEN54 FBXO9 OSBPL7 ZCCHC8 POLM PTPRO PSMD11 SDR39U1 GUK1 QKI ASPSCR1 PABIR2 GNB3 SPTBN2 MRPL28 SYNE4 MOV10 ACSL1 PHLDB1 NKIRAS2 QSER1 NSMF DERL2 GMPR2 ITPRID2 MFN1 ARHGEF16 ATG3 RPS2 INTS6 KLK4 MTMR1 DPH1 GULP1 STX5 EML2 IMPDH2 INPP5J VILL ZMIZ2 CBS GOLGA8A NEK1 SELENOM CCDC24 NDEL1 CHUK NPHP3 COQ8A POLR1H RHBDF1 STOML2 ATP5MC1 RIN3 SHISA5 UNC119 ELAC2 IFRD2 USP20 C1D ELMO3 RRAS CTU2 PLEKHA1 TRIM14 SEC31B LLGL2 COG2 PHF6 DNAJB2 MTOR ARHGEF4 PIAS3 TMEM54 TRAPPC11 NR4A1 TUBG2 TAGLN PELP1 RCHY1 PHF1 ARHGAP32 PIGF USF2 OSCAR DPP7 GGT7 RAB18 SYTL1 MTCH1 SBF1 ECSIT TSNAXIP1 NFKBID IKBKB MMP23B OCEL1 ACBD4 CCHCR1 HMG20B RPAIN STMN1 BDH2 LDLRAP1 CFAP119 ZBTB21 SNRNP48 ATP13A1 ADM HEXA CD72 SELENOO MAP3K12 ASGR1 CDC42SE1 NECAP2 TMEM234 ARL16 CCDC180 GSS VPS28 PRPF39 OTUB1 ARHGAP4 SLC2A6 DPF2 PPOX DVL3 ILK WDR19 RPS6KL1 TRPC4AP BTN3A2 MYB CNBP NSMAF HNRNPM PITPNM1 NIT1 TEPSIN ARMC5 SLCO4A1 PRIM1 ZWINT CHD1 STX4 XRCC1 ARGLU1 DENND1C TYMP RPL10A TGFB1I1 RBM19 DERL3 UBXN1 RANBP3 NAPA GMPPA BTN3A3 CKB RAD51D USP2 APOBEC3B GRSF1 CDC7 RRP8 HID1 NAPEPLD CYP4V2 KAT8 HPS4 PHAF1 CACTIN PLD3 MBNL2 L3MBTL1 GRM4 PHF19 SLC47A1 MBD1 STAT6 IP6K2 XAB2 PHIP CSNK1D DKK2 CCNG1 FN1 P2RX4 DNAJC2 CANT1 MAEA KANK3 PAQR6 SLC68A1 MICAL1 TMEM147 LZTR1 ABHD16A UBXN4 FAM219B TAFAZZIN HNRNPC RPL13A MRGBP PTMA PSMC1 RAB3IP ADAM32 TTF2 ITGA5 MRNIP PLTP PTGS2 TP53 PDE4DIP RTF2 STARD3 EPCAM NPAS2 CCDC78 EIF2A IDH3B TMEM107 MANSC1 CD55 RBM34 BET1L DHRS1 KLHDC4 PCBP4 MID1 RALGPS1 ANKS3 OS9 SYMPK ITGA4 UCHL1 NOP53 RGS2 SEPTIN3 BSG ITIH4 PDE4D CDK16 SFT2D1 SAT1 PEX6 CLMN SETDB1 STING1 TRNAU1AP PRICKLE3 CRACR2B DOK1 PRC1 RIOK1 SPMIP5 CD46 PSRC1 LMF2 ZNF511 TRAPPC6B CCKBR CREB3 CDCA4 DSN1 NOSIP RUSF1 MFAP4 PIANP PAXX PCYT1B IRF7 ADAMTS10 SMOX ACSS1 ISYNA1 RMND5B PNKP BCL2L11 CD19 ITSN1 TRO RFNG NDRG4 FANK1 ZNF692 CSAG1 TM2D3 THADA GSTZ1 TRMU DBF4B NAGK MROH1 DCUN1D4 GRHL1 RNF44 NABP1 MAN2C1 RABGGTB BAIAP3 PTPA APC2 RELB YIF1B HDAC6 PNPLA2 GRIN2C STARD3NL CTSF TSC1 METTL23 MMAB MAP2K7 TCF4 NEK9 ZDHHC6 DDX55 KRT18 ZSWIM7 CARD19 ACP5 ATXN2L CHKB LRCH4 TNFRSF25 MIEN1 CERS2 CYP2D6 MRPL32 FGFR4 QRICH1 ASXL1 SLC38A7 SLC25A39 TPM3 EIF3CL COQ8B DTX3 PPP2R2D C1R METTL3 ABTB1 DDX51 NOP56 PRR14 HECTD3 NSUN5 CYB5D1 IL17RB TEDC2 ZNF34 ABCC10 ZNF691 HS2ST1 TCOF1 STX10 C20orf96 SAMD4A COMTD1 ERCC2 METTL4 IFT88 STARD5 TJAP1 AQP3 TNFRSF10B GRINA DPP9 EIF3B SMC4 AKAP8L LRP1 PMFBP1 NEIL1 PLCD4 PITRM1 PPIH PDIA2 AEBP2 TRIM6 ZNF317 CNOT3 MRPS18A STUB1 CIZ1 DNMT1 DLG1 GGA3 PNCK MCUB RHPN1 IPO8 GHDC FAM241B ENO2 MDGA1 NCAPD2 CFAP298 PDLIM7 NFKBIZ CD37 KREMEN2 TTLL3 UBR5 CLCN7 H2AZ1 EFCAB12 PFKM ZNF517 NRBP2 BPHL PLA2G6 FXR1 STK16 RNH1 POFUT2 EEIG1 DNALI1 NPHP4 TRAF3IP3 ARFRP1 MTERF2 CYTH2 CORO1A CRAMP1 B4GALT3 NAALAD2 PRPF31 GALE ASIC3 PSMD13 CELF2 PTCD3 BAZ2A RNF39 IDH3A SYNE2 ERLIN2 EIF2B4 RPS25 KDM2B BLTP3A INTS8 NPHP1 ACTR1B HSF1 PBXIP1 ADA RBM5 PEDS1-UBE2V1 SF1 CRELD1 NR1H2 TTC12 ZC3H14 MTMR11 SPOCD1 FADS1 HELZ2 MAP4K2 ATG13 PSMD4 ARID5A PTK6 RGS4 MIF4GD TRIM41 ATF3 SIGMAR1 NADSYN1 ABCF3 GAREM2 RBM6 DDX27 CNPY3 CNTRL CAPRIN2 CFAP410 RCE1 ACAD8 CAMKV CXCL12 DUS3L GTPBP2 THOP1 NMRK1 ABCC8 POGZ APBB3 C14orf93 KHDC4 COQ6 ATF4 NELFE P3H1 DNAH10 DNAJB12 IGSF9 ING3 SYNE1 TWF1 TMEM222 RAD9B TMEM134 PLEKHG3 RABL6 ZNF446 POLD4 ORC2 ECEL1 MARS1 STX17 ZSCAN26 PAX3 LARGE2 SLC29A2 PHF7 TCEA2 COG1 TOX4 TFPI MAGED2 NSG1 CLN3 TNRC6A ITPR3 COMMD3 LATS2 CASKIN2 CSTF2 CACNA2D2 NUP54 NECAB3 CCDC157 SCRN2 MAPK8IP3 LIMS2 MOSPD3 FCHSD1 MCAM UCK1 RNF213 TSPAN32 DLL3 MMP11 ABCB8 TRIM28 PML CDC16 ARHGAP12 SNX22 TUBGCP6 LRRC41 ASTN2 SLC9A5 IFT43 TMEM52 CEP131 DHPS CENPX F12 SMTN MCRS1 ARL6IP4 BMAL1 TOP3B SARM1 ELOVL1 WRAP73 ZNF438 EXOSC2 ATAD3B SPEF2 ZNF711 R3HDM4 RPL9 IFFO1 USE1 SPAG4 RENBP GBA2 GALT PLXNB1 ZFAND2B FKRP JMJD8 U2AF1L4 STK11 CUL9 TIMELESS RAD9A ATG16L1 EEF1D XRCC6 LMBR1L DPY19L3 H3-3B CROCC PCNX2 STX1A BRAT1 PLSCR3 HAPLN4 NUBP2 SPOUT1 ZNF598 KMT2C FAH PAPOLG TMEM91 C1QTNF6 DDB2 RAN RPL10 KLHDC2 CCDC136 EIF3G RNF214 PSMD10 AUP1 RC3H2 EYA1 NFKB2 SLX4 IRF3 SSB PPP1R16A MCRIP2 CERS4 ZNF559 SLC4A11 PPP2R3C MPDU1 SOCS2 TBL3 JMJD7-PLA2G4B DMAC2 COPS6 CCDC90B SHFL OXA1L COPA HACL2 CCDC12 DDX60 ARL8A TECR ZRANB2 SELENBP1 SRPK3 CREBRF RWDD2B NGDN TMEM116 KLHL21 DHRS2 SYNM CDK11A WHR1 SYNE3 TRABD AMPD2 VPS37A ATP2A3 TOMM40 CCDC28B NISCH TSEN2 UBR1 MTO1 TIAL1 XPNPEP1 SNAP23 RBM39 UBXN6 ACHE THPO KANK1 SUOX PROSER3 REX1BD FTSJ3 AACS A1BG IFI30 ZNF512B ECHDC2 SPNS1 ZNF300 JAG1 PRPF38B PDCD4 FLNA MTHFR TPM2 RSRP1 DCTN1 WDR6 AIFM2 SREBF1 GNMT LMNA TNFSF13 ATOSB ACTB RBM26 TMEM175 TMEM259 PPCS EBNA1BP2 LGALS1 ALS2CL IFT140 STK32C SEC13 CACNA1G SLC12A9 MAP2K2 LONP1 POMT1 FBXL6 PRDX5 TOR2A CCAR2 MTX1 OTUD5 CARD8 LRRC46 LY6G6F ADCK5 BRPF1 B4GALNT1 VPS13B CTAG2 IL18BP ANAPC5 MFAP2 PSME1 CARS2 PLEKHG4 VASH2 TMCC2 FBXO27 SGF29 GNPTG MAP7D1 NUDT17 BTNL9 RBCK1 DPH7 PAN2 BCKDHB MYD88 YJU2B SLC25A37 SEMA3B MYBBP1A LUC7L POMZP3 RASL10A WDR24 CSF1 MECR PIGO TMEM41B ARF1 TTC31 F11R RABL2B CDCP2 ANTKMT DDX41 SLC12A6 KCNIP2 TMEM98 PRPF40B DALRD3 AGER EXOSC8 RHOT2 GTPBP3 DGKA MPPE1 ZFP69B ODAD1 NUDT5 MED17 PHPT1 CD151 AKT1 APMAP MCM3AP MTUS1 NME4 CDCA3 PARP2 GRIP2 TPRN RAB26 TRMT13 SZT2 HDAC3 AKR1B1 SETD6 TTLL6 GFUS PPP1R12C QSOX1 MARCHF6 TXNRD2 CSK CEP68 PGGHG ANKRD54 SHC2 FBXW5 ADARB1 EGFL7 DMKN RBP5 TBC1D10A UBR2 GRK2 FIBP B3GAT2 USP5 NAPSA NCAPH2 RPS11 MSTO1 SH3BP2 ZMYM2 UQCRC1 PGAP2 PLCD1 WWP2 C21orf58 DEPDC1 SLC38A9 RAB37 RNF167 CIRBP NR2C1 ELP5 EPHB2 NT5C2 RNF123 TMX2 PSMA1 RGP1 PPFIA4 CXorf38 MYH11 PEX1 SFI1 SHPRH PICK1 ZDHHC5 KIZ SUGP2 SGSM3 DDX47 CIB1 TK1 SLC25A19 ROBO3 TERF2 PDZD11 PGAP3 HOOK2 SLC50A1 SYVN1 BRMS1 MYO9B ZC3H11A INTS3 NAPRT AMIGO3 PVRIG TNFAIP3 IPO4 SLC37A4 DNMT3B CXXC1 DRC3 RELT CDK5 FRMD5 ERBB3 GTF3C1 NMRAL1 ZNF202 SPHK1 DEF8 PSMC4 C2CD2L FDXR WSB1 PDLIM4 PPP2R3B ZGPAT COCH PPFIA3 TUBA1C HARS2 CACNB3 CDCA7 ALDH3A1 CELSR2 ANKRD36B STRIP1 SEC14L2 PREX1 MBD6 PGAP1 UBL5 ADD1 LARP1B FCSK UCKL1 ATP7B SPIDR RIPOR1 MAF1 PAX6 CDK5RAP3 ZC3HAV1 APH1A IDH3G SEMA4B KIAA1217 POU5F1 MAT2A ARHGAP33 CDCA2 ZNF3 TREX1 PIEZO1 DHRS4 GIT1 MIB2 PTPN18 WDR13 CENPT RPS3 SPAG5 PTPRM DENND4B SLC75A1 CRB3 TMEM208 KLF4 TUT7 ATXN7L2 PPARGC1B TAF1D KLRK1 THAP7 POLD1 MRPS22 ZFYVE19 POLE3 RUSC1 ZDHHC4 ZFC3H1 DNAJC10 VIM ZSCAN5A YDJC DLG5 RNF126 PIDD1 APEH ZFYVE27 SYK ABHD17A NEURL4 CUEDC1 FHIP2A SHKBP1 GPAA1 ZNF276 SEPTIN1 PTK7 PLD2 STAT2 HLA-E TSPAN4 E4F1 ZNF7 MYL6 UFD1 JTB GCA BAX TBC1D20 MAPK12 HYAL1 CDK10 AMDHD2 LTA4H CCS ALPK1 DDIT3 SLC37A2 PHKG2 DZIP3 PCYT2 TPPP3 ENTREP1 NT5C PLEKHJ1 PINK1 GLYCTK CAMK1 DCTN2 SIRT6 SMIM43 UNC45A NME3 ADCY6 AMT HPS1 ZFYVE26 MED22 SLC25A3 ETFRF1 RELA WDTC1 AHCY MAP4K1 DCXR FBXO8 NELFCD RASSF4 NAA16 APBA3 TMEM59L KCNH2 MRPL55 DUS1L RGS14 COL25A1 MOK C1orf159 EFNA1 RPS8 TUFM ANKRD23 OVGP1 UBE2D3 ST3GAL1 KDM3A CCDC88B SUPT7L SLC25A1 PFDN5 RREB1 SCART1 RBM45 HNRNPAB KCTD19 BCKDK PRODH PXN KMT5C CRHR1 YTHDF2 HELLS GAS2L1 MTRF1 TARS2 RTL10 ESYT1 AURKB TCF3 IL11RA UBXN11 SIRT7 ACTG1 GTF2H4 PRMT5 CFAP69 INTS6L HEMK1 ALDOA DHX37 SLC22A5 LDAH HGS ARHGEF40 GORASP1 MRPL38 SLC2A3 SASS6 DCTN3 LDHD INTS15 ATAT1 LPCAT4 ING4 HARS1 ABCA2 STIL PLK3 REV1 NF2 TGOLN2 STX18 ARHGEF18 CYP27B1 ICAM4 FHIP2B CSTPP1 PRRT3 NOXA1 TOMM7 TBC1D25 CRIP2 DDX11 NR1I3 METTL25B QTRT1 NR2C2 TMEM120A TRIP6 DBNL PHRF1 NDUFAF7 IMP4 MKRN1 RBM3 KLK1 CARD9 SETD4 RAVER1 PORCN PLEKHG5 CPNE1 LIME1 HNRNPH1 CISH SHMT2 CCDC22 CBLB TMEM94 CSRP1 SSH3 SPAG8 MUS81 MITD1 CC2D1B DDX39A C1orf35 MAPK15 POP5 COL9A3 PHF20L1 BOLA2 BEST1 TCF25 TIMCC HCFC1R1 SNRPA1 UROD HSD11B1L MED12 ARRDC1 MBP RPAP1 NBEAL2 CES3 MAN2B1 EPHB6 IQCK NKTR SQSTM1 ACADVL LTK CSNK1G2 DNAH11 FCGRT RGL4 ARHGAP21 NPRL2 ANKRD49 PLEKHH2 PSMB10 ARMC10 ZNF655 MPV17 RBM25 SSR2 CCDC183 CLPTM1L SLC33A2 DRC4 RBMX ARAP1 ABHD1 GSTM4 MRPL43 MXRA8 PPIL2 TRPM7 ZNF383 SLC25A45 CCDC74A PSME2 MPHOSPH8 LOC730098 COL7A1 HAGHL RIOK3 TMEM80 BRWD1 GPR108 VPS13D RPS9 AP3B2 PPIE TRPM4 RING1 RANGRF CNPPD1 EXOC3 MIIP LZTS3 PLPPR3 CLK4 EEF1A1 RPS27A PKD1 MAPK11 MVD TAF1C FAM131B MAGED1 NIT2 ABCB6 PRPF4 PARP9 FANCI PRKAG1 NAGPA NT5DC2 NXF1 CATSPER2 ABCB1 SLC41A3 CCNDBP1 THOC6 DVL1 MDP1 NUCB1 EIF3M CTPS1 DNASE1 CEP164 DPF1 GIGYF1 FANCA SEPTIN4 PMM1 NAT9 EWSR1 ZMYM5 SMARCD3 CYB5A TMEM218 PLXDC1 CTC1 RANBP1 SRA1 PQBP1 EEF2KMT UBE2T PLEKHH3 ANKZF1 TMTC4 SPATA7 ITSN2 SYTL3 TSPAN31 SEC24C PPP1R12A CLUH EFHC1 OAZ1 TRMT2B ANO7 ILF3 RASGRP2 TMEM25 C9orf72 MICALL2 PJVK CALCOCO1 PLPBP IL17RC ADAMTS13 CHCHD7 RAPGEF3 WDR54 THOC5 ANKHD1 KIFC2 TMCO4 FLT4 MIA3 METTL17 NAXD ACACB CDIPT CDK18 DHRS4L2 PCID2 TDG MNMIP1 TBC1D17 APEX1 PILRB NR1H3 TAF10 RPS16 EPS8L1 GATA2 THEMIS2 RUNDC3A DDX23 HTRA2 GPS2 DNAJC4 COL3A1 SLC44A2 NUDT8 HEATR6 TCEAL4 HIRIP3 PFKL NTRK1 ZNF185 EIF4A1 RAD52 ATG16L2 FTSJ1 SPATA20 HMGN2 LIMD2 ATP6V0B SCNN1D RECQL4 AMBRA1 ABHD11 PKN1 PPM1G WDR55 TKFC MCM7 PIGQ VPS51 PRX PAF1 FLAD1 ARAP3 PRH2 ZFAND1 MST1 SFR1 MUTYH AP3D1 PPP1R35 ANKMY1 CFAP70 PPM1J CEP43 IMPDH1 ABHD14B C8orf82 PTGES2 CREB3L4 CD164 ANKRD13D WNT10B DIAPH1 GOLGA8B MFSD2A YWHAB ARHGEF1 SNX32 GMIP PLIN2 DGKZ HMGN1 WDR45 INTS11 SLC35B3 COP1 ZNF232 COLEC12 EIF1 ACAA1 POMT2 SPAG7 DIDO1 NDUFS3 MFN2 CTSA PRAME TMEM79 NAGS SPSB3 EXOSC9 PIP4P1 VARS1 RMP64 COXFA4L2 EDC4 HEXD CELSR3 KRI1 LDAF1 KCNAB3 GAK INVS SMARCC2 CTSV TIMM21 LPCAT3 HCN3 RHBDF2 MTA1 NDUFS2 DRG2 ICAM3 UBE2Q1 ARHGAP30 DGCR8 SGK1 GDPD3 CAPN10 TPCN1 PDE4A ULK3 TRPV1 PDZD7 P3H3
Column: NIHMS547299-supplement-3.xlsx-RI-GeneID
Caption: available cDNA library (Human MTC Panel II, Clontech) using primer pair 1 and 2 (**Supplementary Table 2**)

Genes (1071): CNBP POLE3 HEXA DOK1 FADS3 EWSR1 NFKBID SELENOP U2AF1L4 UBE2Q1 STX10 PLEKHA1 PRMT2 MBD1 ABCB8 USE1 TUBG2 STRIP1 CFAP69 PICK1 YTHDF2 DNMT1 RANBP1 ECSIT DZIP3 ING4 OCEL1 ATAT1 ELAC2 TMTC4 GSTK1 LLGL2 FLAD1 ATXN7L2 CYB5A CERS4 AHCY STARD3 CHD1 WDR55 DHRS1 MBD6 NME4 DCTN2 HDAC7 DSN1 ELMO3 EEIG1 COPA ALDH16A1 ZNF202 NAALAD2 PAQR6 HAUS5 DENND6B GGT7 TMEM25 LRP1 COMMD3 ARGLU1 PPP1R16A COQ8B SLC25A39 ALDH3A1 PLD3 AKT1 PRKAG1 TSPAN31 TOMM40 CTAG2 ZKSCAN3 COPS6 DALRD3 PTPRO CRELD1 MCRIP2 SNRPA1 PLPBP DNAJC4 MAP3K1 NMRAL1 DDX47 ALDOA RACK1 AKR1B1 DEF8 RPS16 RPP21 ZNF517 LDAH B4GALT3 IL11RA ITGA5 RGS4 MYD88 TMEM147 MPPE1 HMGB2 KRI1 HLA-E CUL7 PIGF GNPTG TAF1C LRRC34 BTNL9 OXA1L MMAB NR2C1 PSMD11 PKN1 TJAP1 MIER1 NTRK1 PRDX5 NADK RWDD2B NIT1 NAPSA VARS1 CDC7 PIGQ RPS18 TNFRSF21 HDLBP TRIP6 TTLL6 PAXX TSLIG3C CACNA2D2 SLC25A45 BRPF1 IDH3G C21orf58 NR1I3 PRICKLE3 PDCD4 MTCH1 RAB24 RNF126 DDX51 DIDO1 PPP1R35 RCE1 ZFYVE27 STK32C NFKB2 BCKDHB PCYT2 MIA3 CEP43 SH3BP2 EPCAM MUTYH THOP1 ARHGAP21 ACSS1 HERC5 MFN1 RRP8 GAREM2 CLN3 PTCD3 NECAP2 ZNF559 LZTR1 HARS1 GPS1 PEDS1-UBE2V1 CELF2 PFKM KRT8 CD151 BUB3 BICD2 WDR81 NAT9 CLPTM1L KAT8 NME3 RANGRF SPHK1 P2RX4 DHRS4 LPCAT4 TTC31 SNX32 FBXO44 HEMK1 ZDHHC6 NR1H3 SIRT6 PSMC1 SUPT7L ZNF226 HNRNPAB DUS3L RABL2B DBF4B UNC45A ARHGAP27 PAX3 CTPS1 PCED1A USF2 NDUFB10 NOP53 PDLIM7 IMP4 TFPI THAP7 PRPF4 GALT SLC37A2 DHPS PTGES2 ABCF3 SHC2 DCTN3 TOMM7 LRRC41 DNAJB2 FDXR COP1 SLC37A4 PLEKHG3 MAF1 MRPL43 CNTROB CCNDBP1 DDX5 ARF1 SPEF2 CSTPP1 COLEC12 PDLIM4 PINK1 COL25A1 SNAP23 AFTPH SYTL3 ACHE POLR1C PTPRM PDE4A LTA4H STX18 ACACB PNCK PIANP BTN3A2 OGFOD2 GAS2L1 RAB37 IMPDH1 MIEN1 SORBS3 ABCG1 UROD HSF1 RING1 NELFE PITPNM1 GGA3 RABL2A LATS2 WSB1 TIAL1 BET1L RGS12 P3H1 ARHGEF16 PHKG2 LIME1 CLK1 CCDC74A NT5C2 ANKZF1 GRINA RFNG TRAF3IP3 FIBP CDK10 HOOK2 ANO7 MST1 STARD5 ARL16 CSAG1 CFAP410 DDX39A KANK3 CREB3L4 SULT1A3 RTF2 QRICH1 DENND4B ADAMTS10 LGALS1 ZNF383 SPAG4 ATOSB PHF20L1 TRPT1 DMAC2 THOC1 TCF3 VMA12 ALS2CL PSRC1 HYAL1 SIGMAR1 TPPP3 SLC12A6 TTLL3 MTOR SPMIP5 PMM1 CDC16 HARS2 BLTP3A NMRK1 SIPA1 MUS81 METTL25B PROSER3 IFT140 NAGPA PRPF40B CDCA7 TRMT13 AUP1 MRGBP PLSCR3 BBS1 NAPA ACADVL APBA3 PEX1 PAF1 POFUT2 RABGGTA LMLN DPP7 SHFL STING1 MOSPD3 C1orf35 ACAD8 KLHDC2 ARID5A INPP5J CAPG GATA2 COQ8A ZFYVE19 SPNS2 NR1H2 VASH2 BTN3A3 ZNF691 PPIH NT5C TRABD YWHAB MMP11 MFN2 XPNPEP1 SLC2A6 PPCS ZNF76 SAMD4A SLC2A11 CDK5RAP3 ORC2 NXF1 CSTF2 MICAL1 RPL3 GFUS TWF1 SPAG8 MKRN1 HMGN1 RECQL4 FTSJ1 ZFC3H1 ENO2 LIN37 PRIM1 ING3 CNPPD1 PHF6 NUP54 POMZP3 ENTREP1 ARHGEF18 PTK6 USP11 ADCK5 MCUB RAB26 NR4A1 ADAMTS13 POU5F1 PARP9 ZSCAN26 HCN3 EBNA1BP2 BAIAP3 FTSJ3 RASSF5 PPP1R12A LYSMD4 NPHP1 NUCB1 ODAD1 EXOSC2 CHKB TNFSF13 ANKRD54 PSMD4 SHKBP1 TMEM150A TMEM41B TRAF4 MTERF2 SLC50A1 REV1 TRMT1 NEIL1 MITD1 DNASE1 FHIP2A ZNF512B ZNF7 TMEM59L EIF3B DNMT3B ACTG1 FLT4 PBXIP1 CD160 KCNK7 DDX60 KCNH2 COL9A3 RPS27A RELB CSNK1G2 GIGYF1 RNF207 PLCD4 CACNB3 PHF1 CENPT STX5 RBM25 AQP3 KLK1 SSR2 DPF1 DGCR8 HAPLN4 UBR1 RIOK3 ASIC3 SPATA2L TMEM79 CACTIN RRAS FANK1 POGZ TEDC2 RELA RASSF7 GRSF1 SUGP2 MCM7 ASPSCR1 TMEM91 GPAA1 IPO4 ABCC8 ICAM3 GSDMB ANKMY1 RPS25 PRRT3 ACP5 NT5DC2 APEX1 MAEA SNRPB NDUFS2 TAGLN TMC6 SMOX TTC12 FDX2 DVL1 ALAD GMPPA CIB1 KDM3A CARMIL3 NDUFAF7 ECHDC2 LDAF1 INTS8 CRIP2 AIFM2 LMNA MIF4GD TNFRSF10B ELP5 C9orf72 CPSF1 TRIM3 FBXO27 CDK20 CIMAP3 CISH PEX6 DPF2 ZNF185 ZNF300 IRF3 NADSYN1 RGS14 PLD2 GCDH COCH GRK2 TM6SF2 PARP2 SZT2 IFT88 R3HDM4 KRT18 MYBBP1A KDM2B TAF1D H2AZ1 LDHD CERS2 UCK1 CARS2 APC2 RAPGEF3 CTSA NCAPD2 MAPK11 TBC1D17 E4F1 CRB3 CARD9 NAGA KLK4 CCDC78 GBA2 TBL3 PVRIG SYVN1 APEH POLD1 SPOUT1 PDCD2L RAB18 PJVK MFAP2 TPRN ASGR1 EIF2B5 TAOK2 ATP1A3 VPS13B SLC2A3 SYNE4 ATXN2L RAB3IP TMEM208 TPP1 GTF3C1 EPHB6 CRHR1 COQ6 ABTB1 PREX1 ZC3H14 CUEDC1 ABCC10 CDK11A LRRC46 RPS9 ASTN2 RCCD1 SETDB1 AP5Z1 STAT6 ATG16L2 ACTR1B MED22 CARD19 EEF2KMT USP5 ICAM4 PLEKHH2 MCRS1 CD37 CBLB AMIGO3 WRAP73 PPP1R12C H3-3B UQCRC1 HIRIP3 CDC42SE1 LIMS2 EIF3G TIMELESS CAMKK1 DTX3 MAP3K12 CCHCR1 ADARB1 ILF3 IFI30 ATP6V0B ZFAND1 PLEKHJ1 GMIP ZFYVE26 RAD9A CCDC183 TMEM52 CSRP1 MAT2A MED17 FANCA RBM34 PLIN2 DNAJC11 ANKRD13D WDR24 NUBP2 DDX23 MPHOSPH8 CREBRF CXCL12 ROBO3 MARCHF6 IQCK ERLIN2 ANKRD23 CYP2D6 OSBPL7 SEMA4C PPM1M SLC25A19 ZMYM2 PI4KA SLC38A7 DRG2 BPHL DNAH11 MRPL20 TNFRSF25 SYMPK SPAG7 RPS3 ATF3 DERL2 NPRL2 ACTR10 FGFR4 TMEM259 SLC26A6 CLMN RBM3 CDK18 DCXR NSMF SGSM3 TTF2 ESYT1 KREMEN2 NUDT22 HTRA2 SYTL1 APMAP ZSWIM7 TMCO4 PCBP4 SFT2D1 TERF2 STK11 IL17RB HID1 MTMR1 ZNF598 P2RX2 ZNF511 TNFAIP3 TCEA2 GDPD3 TAF10 INTS6L PIDD1 BCL2L11 TCEAL4 NSUN5 ACSL1 ARMC5 PPOX KMT5C NPAS2 PHF7 ITFG2 ULK3 GSTM4 PPME1 TMEM54 PSME2 CCDC24 EFHC1 EYA1 TSEN2 PDZD7 LARGE2 VPS37A DDIT3 GHDC ERCC2 SUOX ORMDL1 CELSR2 STAT2 PDCD2 POMT2 RHPN1 DLL3 ZNF232 SLC33A2 ARL8A DCTN1 SHMT2 KCTD19 GRIN2C CHCHD7 GALE ECEL1 FAM219B RHBDF2 SYNE3 B4GALNT1 GNB3 RSRP1 TEPSIN EIF3M LMF2 PTMA EGFL8 USP20 PLPP5 HAGHL ATG13 SARM1 CLCN7 ZWINT UBXN6 MAGEA2 METTL17 ZDHHC4 AEBP2 RALGPS1 POP5 ARID3B SLC9A5 DDX27 CIZ1 PRPF39 AMBRA1 LIMD2 NDUFS7 CDK5 WDR13 MECR MAPK8IP3 HDAC3 NAPRT TBC1D10A KIFC2 FAM241B PAPOLG RBM5 PLTP CD46 C1orf159 RPS6KL1 VPS28 DERL3 CAMK1 MAPK7 CD19 MRPL32 RABGGTB DPP3 RASL10A MTG1 HECTD3 MRPL28 PRC1 DUS1L HCFC1R1 SLC68A1 HGH1 ZC3HAV1 RPS6KB1 COL7A1 SMARCC2 CTSF TBC1D20 ZNF711 TMEM98 NR2C2 PTPRE REX1BD ITPR3 ARHGAP4 ANTKMT SEC13 MTMR11 TSEN54 PNPLA2 TBC1D25 SBF1 FGD3 ATAD3B TSC1 SQSTM1 HMGN2 EEF1D C2CD2L DCUN1D4 ABCD3 SRA1 OAZ1 CDK16 KATNB1 ELOVL1 CCDC12 WWP2 TUFM STARD3NL NOXA1 TMEM134 ABCB6 TPM1 GMPR2 CCDC142 CD72 MAP4K1 DXO TSNAXIP1 SLC35B1 THOC6 ZGPAT SORCS1 EXOC3 RGS2 SELENBP1 ZMYM5 VILL QTRT1 WDR54 MAN2B1 RBM45 MTA1 ZCCHC8 NOSIP SPSB3 CYB5D1 TYMP TIMM21 NUDT18 NPEPL1 IFRD2 IDH3B PRR14 TMEM80 HEATR6 NICN1 ZC3H11A CC2D1B PRPF31 RBP5 DDX11 MNMIP1 MFAP4 IFT43 TCF4 PSMC4 SEC24C NAA16 JAG1 PRKCG SMARCD3 PIP4P1 RHBDF1 SFR1 NIT2 CATSPER2 CELSR3 PORCN MAP2K2 PSMB10 PODXL KANK1 PPP2R3B GLB1L3 CDCA3 IPO8 SRSF5 GIT1 LRAT ANKRD13B METTL23 SNRNP48 MAMDC4 TRIM28 STX4 DHRS2 SLC38A9 SETD6 TMEM94 AAMP ARRDC1 B3GAT2 CDK11B MPV17 DLG1 FLNA NEK1 MTHFR ZSCAN25 XAB2 FNDC4 PRAME SLC47A1 HACL2 UBL5 PISD CCDC28B RAD52 GGNBP2 HDAC10 CCAR2 EFCAB12 SEMA4B MAPK15 YIF1B AMDHD2 SLC7A6OS PKD1 MIIP RGL2 MAP4K2 SGF29 RUNDC3A EXOSC8 ARFRP1 UBE2T SCNN1D ZRANB2 ALKBH6 ARHGAP45 TRNAU1AP ADCY6 COL3A1 TPCN1 SNX22 HMG20B TRIM38 ETFRF1 FXR1 CCDC90B ZFP69B UCHL1 DGKZ TMEM218 LMNTD2 GPD2 BRMS1 POLR1H PAX6 STX1A GPR108 RPS8 NSMAF MCAM DNALI1 SF3B1 SMIM43 PAN2 BRAT1 MTX1 OVGP1 TARS2 RPS11 SASS6 MRPL55 PLCD1 ACAA1 TSPAN4 PSMA1 TCOF1 MTRF1 SLC75A1 COG2 SIRT7 AMPD2 CHUK XRCC1 CTU2 DPP9 RMND5B PRODH PACS2 LYPLA2 POMT1 SPAG5 SLC25A1 NUDT8 WHR1 TPM2 FXYD1 TGFB1I1 CLK4 ATP13A1 NOP56 OTUD5 ATP5MC1 ACAD11 MSTO1 YDJC AP3D1 RNF214 FAM50A PPP2R2D USP2 PPIL2 PTPN18 MXD3 NAGS NOL3 YJU2B VPS16 SLC4A11 C20orf96 RASGRP2 PSMA4 RENBP CCKBR METTL3 TUBA1C ZFAND2B ALOX5 PLCB2 GNMT ZSCAN5A
Column: NIHMS547299-supplement-3.xlsx-RI-GeneName
Caption: available cDNA library (Human MTC Panel II, Clontech) using primer pair 1 and 2 (**Supplementary Table 2**)

Genes (1061): MTMR1 YPEL5 CERS5 CNIH3 FHL2 ACSL1 RMDN1 PRPSAP2 CHFR BBX SLC8A3 KIF1A TMBIM1 PIK3CD ZFAND6 SLU7 SPOCK3 ZNF26 NEDD1 MBIP RNF34 EXOG ELF1 DPP7 PAK5 UROD GRK6 SERINC5 ZNF664 FKRP PDHA1 BCAP29 RBKS CTPS2 FAIM ATM RAB30 RNF146 GPAT4 PHF21A MTM1 FAM47E IL6ST SNUPN CDKL5 PHF1 SLC38A7 ZBTB7B SH3BP2 NR1H3 LDAF1 KATNBL1 ADD3 LMBR1L SNRPD2 LOXL2 AHI1 MTERF4 MRNIP DSN1 CMSS1 TACC1 PTER FAM135A MPHOSPH9 EPS8L2 PRUNE2 SMPD4 UGP2 CAMKV RAD54B NAGPA CACNB2 CNOT10 TMEM248 DTX3 BSDC1 RNF13 RBMS2 CLHC1 ARF3 MEF2C RWDD1 CDC25B NT5C2 RNF181 BRAT1 RAD51C ZNF559 MMAB MLLT10 TBL1XR1 SUMO1 NUDT5 KCNIP1 KCNT2 BIVM CDK10 DYNC1I2 TMEM126B BPNT1 RNF4 COPS5 MRPL55 C3orf18 SPATS2 CNOT6 EVC PRELID3B CACNA1C PLD3 GPM6A GRN HINT1 ANKRD10 FOXO1 TMEM116 UBXN11 CLASP1 ZDHHC21 SPIDR SAE1 DGKA SLC39A14 PPP2R3C FAM193B USP16 SLC38A9 NMNAT3 ACP1 ATP6AP2 GLT8D1 GPCPD1 ATP6V0D1 HPGD ASCC2 VCPKMT CYRIB GUK1 HMG20B CACNB4 IKZF4 MUC6 TRIT1 RABGAP1 PIGT RTCA IRF3 DAG1 WDFY3 COL4A6 ACYP1 RIC8B SGK3 ZNF280D PRMT5 C1S XRCC6 GAPVD1 MTFR1L ATG4B POU2F2 CANX MOK FARP2 SETX CLIP1 CLIC4 HNRNPC NEIL1 PTPN12 TIMM50 LSS ZNF680 ELOVL6 TUBB4A EIF3M GLMN FYRD1 HEATR6 SLC16A4 TBC1D5 PPP1R13B CAPN5 NDUFB2 KCTD19 UBAC2 UBE2V2 LPCAT3 PSME3IP1 TBCB MAX SPRYD7 SUGP2 TARDBP PPP1CC GTF2A2 ABCB9 ZNF875 KIAA1191 MECR TMEM8B CALD1 UQCC1 NFYC DCUN1D4 NRL HMGA1 ARHGAP26 RAB29 GIGYF2 BTK PABIR3 MEF2A ZMYND8 C3orf52 AURKA CGRRF1 CEACAM1 TCAIM CD99 CCAR1 UBAP2 SP2 CDKL3 ZDHHC17 FCGRT SLC3A2 CSH1 SAXO4 NAE1 FXYD6 GPR34 PACRGL PHACTR4 DIABLO ACAA1 CEP57L1 EDNRA MRPL13 WDR89 NIM1K NUMA1 ADGRL2 CACNA1D GABARAPL1 BTRC KPNA6 DGLUCY OGDH YIPF2 CAPS2 SEC62 CNOT2 PDE9A OSBPL9 NCALD TMCO4 NME4 PIGN PCNX1 GRIPAP1 N4BP2L1 GSDMB HIF1A NPLOC4 SLC25A23 GLOD4 PLXDC1 ENOX2 CARS1 TRMT2B DSTN TRAPPC12 TCF7L2 NRF1 BNC2 SNCAIP VAMP7 SERP2 FHAD1 DENND5B TIMM17A PREPL RANBP3 PID1 POLK MAPK10 SNAP23 TCF3 MDM2 DAB1 PXDN OARD1 ZNF695 CGNL1 INVS ANKRD54 RSL24D1 QTRT1 ETFA ZNF101 MIMS1 NONO NAPA SPIN1 CAMKK2 ST6GALNAC6 ATP6V1D NOSIP APTX ABHD14A-ACY1 DST CAPZB HOPX LSR MTHFSD ACER3 FAM184A WASHC3 JMJD8 MARCHF8 EI24 NDUFAF6 PKIB GPHN EPB41L1 FAM3C MEMO1 PLEKHB2 DET1 ST3GAL5 VIM TMEM143 PLEKHG2 ROBO3 R3HDM1 RAB28 ZNF611 CCDC25 STK25 MYNN RUVBL2 GULP1 MBP CAP1 BABAM2 VRK3 ZNF816 ADD1 TIAL1 ZCCHC7 POLE2 HAUS1 KANSL3 DGUOK TMEM79 CDK4 IDH2 CYP3A5 C11orf58 HERC1 ERMAP YTHDF3 MATR3 RBM23 FBLN5 PDCD10 RSPH3 CTNNA1 JAZF1 SCN5A WDR45 ZNF286A FBH1 ZNF7 PHF20 DAB2 POU2F1 PPT1 ATP9B MRPS2 SHTN1 PER3 USP10 POP4 USP4 PRR5L INTS13 TTLL5 LGALS3BP RRM2B DENND1A RPS6KB1 EPB41L2 UBE2F IMMP1L INO80B ALG8 JTB KLHL18 MUC1 CNPY3 DCUN1D5 ORC3 HNRNPA3 UEVLD DPP8 NCSTN DAAM2 SUMF2 LUC7L3 HBA2 ELOC SLC66A2 TEX264 SDHD ARFGAP2 PRKAG2 P4HA2 ANXA2 STAM2 DNM1L EPB41L3 FANCC DEDD2 ATXN2 PHYHIPL IFT122 CABYR RUSC1 TPST1 ADIPOR2 RABGEF1 MPV17 GSN IQCH FXR1 ANAPC10 THADA SLC25A19 TCTN1 MYO9B ACTN4 DEPDC1B ALKBH3 SIMC1 SEC14L2 SMC3 DOCK8 COQ8A ALPK1 ITPA PPP2R5C ST6GALNAC1 RBM28 NR5A2 DERL2 CYBC1 STXBP6 GCOM1 GNB1 DNAJB2 ZBTB38 CCDC180 AP2B1 ZNF133 WDR81 CDH18 TPRA1 FAM221A FANK1 BCL7B GNG12 ASS1 STAU1 PLEKHA4 TSLIG1 DECR1 GCNT1 CHMP5 EDEM2 DTYMK CD55 TRIM11 WDR20 TMBIM6 TTLL4 TMEM267 STARD3NL PPARD FYN LRRC42 DHCR24 PACC1 MIPOL1 PRUNE1 ZNF395 ANXA11 RHOQ NDE1 NDRG1 TSG101 PARPBP STX5 MPST ACSBG1 ENO3 CDS2 NFATC3 MSH5 MAGT1 HSD11B1L MLF1 BPGM ATG13 MRPL48 SSR2 UBA1 DEF8 PLS3 NDUFS2 RSRC1 NSMF SCAPER MTCH1 PABPC1L HIBCH SLC25A12 PSPH BRWD3 TASP1 TATDN1 PHF3 TPD52L2 ZNF707 PPM1D MELK CDKN3 ABCB8 ARMC6 TNRC6A TTLL3 NEK10 NDUFB5 UBE2W HMBOX1 UBXN4 NUP54 SH3BGRL ERGIC2 MPP1 HERPUD1 ZNF721 DMTF1 SYNE4 TRIP12 KLHL32 ERI3 TOP6BL RTN3 GNAO1 ATP11A CBY1 SAR1A TYSND1 RAB6A JMJD7-PLA2G4B HMGCLL1 COA1 RANGAP1 NELFA ZNF615 NBPF3 YES1 TM7SF3 XRRA1 SURF4 NVL NFKBIE ARIH2 CANT1 ARL6 TAF6 TNFRSF25 PIGX RNF121 SUOX SUSD4 PROCA1 ADD2 LY6G5C DUSP22 CHPT1 RACGAP1 PCMT1 NRBP1 BDH2 LCA5L DLG1 DNM1 MYSM1 CLN3 AMPH ST7 APOL2 SSR4 IDH3A RBM3 CRYZ TCF7 PSMC3 MCM3 ATP11C C22orf15 PMM1 RBM25 PPIA ATP5F1A STT3A PXN ZNF639 TMEM53 PTPN2 RPA2 LRRN2 ZNF410 MTMR2 CDC42 CHEK2 ST3GAL4 MIGA2 TMEM230 HDLBP APBB2 PIP5K1B RHBDD3 RNASET2 ARMH1 PSEN1 RHBDL3 LETMD1 MFF PXK VPS16 AKAP8L DVL3 EIF3I SH3YL1 ZNF621 ZCCHC10 PI4KB SRSF5 CTNNBL1 LCLAT1 ERCC6L2 NSRP1 CERS4 ACP6 EML4 ICA1 DYRK1A MORF4L2 MRPS18B ALS2 GALNT14 ATP6V1H ZFYVE16 PILRB FAT1 CEP162 ATXN3 SLC5A6 GIT2 CSAD ATE1 NOC3L OS9 QTMAN BCAP31 YARS1 PDIA3 GRB10 AKNA ATP6V0A1 SLC35A1 ZNF195 MICU1 RAB5C TRPM4 LPAR1 AFAP1L2 HK1 INTS11 MTRFR ARHGAP33 MOV10 TMEM200A NMRK1 ZNF521 ZNF146 RPE TFPI AGAP3 TCAF2 RINT1 TP53I11 ZNF544 PPP6R3 CD151 CCM2 CDK5RAP1 BZW2 CNDP2 EIF4G1 GGTA1 TTC8 HMOX2 ODAD4 FCSK PORCN GLUD1 R3HCC1L GALK2 LPIN1 SEPTIN2 ANKRD24 DCTD NUP62 KYAT1 FUT8 MED22 CSDE1 CITED1 ACSS2 MXI1 LYPLAL1 PTPN4 NASP CLU KRIT1 MEGF6 CCNB1IP1 SLC25A36 COPS7A WFDC3 BCL2L13 MANBA ZNF25 CBFA2T2 CPSF7 CYB5B ACAD10 CMC2 RALY LIPA SIL1 CSGALNACT1 PHC3 FARSB GALNT7 CCNJL TREX2 MDH1 TJAP1 TUBD1 SORBS2 PAF1 FRG1 UBE2J2 DCAF6 UBR2 TNFSF13 LARP4 POLL KPNA1 NPIPA7 AP1S3 COQ2 PPHLN1 CD160 TSPAN9 TMBIM4 CIBAR1 STYK1 INTS12 NFIA CCT8 STYXL1 PUM1 SLC25A17 TTC33 THRB UBL7 BCAS4 TMEM161B SLC40A1 NDUFAF7 MTRF1 APLP2 LRRC71 HLCS PAK1 GCH1 MUTYH HM13 MAPKAP1 CDHR3 PCCB MPHOSPH6 SLC18B1 METAP1 CRYZL1 TTC3 USP3 GTF2H3 ATP6V1E1 PUF60 CSNK2A1 AMBRA1 VPS26C ZFP64 NIPA1 CASP6 UBE2L3 TPM1 FAXDC2 DAGLB RAB5B EEF1D POPDC2 ZNF765 DNAJA3 DRAM2 GOLT1B SLC41A3 SEC11A ST3GAL3 PDLIM5 DAP3 RAI2 C1orf159 TRO NSMAF LUC7L2 ACSL6 ADRA1A SFXN5 RAD51D CMTM1 PGBD2 PHC2 KIF2A PTPRM NGLY1 PGAP2 STEAP3 FKTN ZNF320 SRP9 HSF4 TTC13 TPM2 CAMK2D SNX24 ARHGEF10L CTSB ANKRD12 KARS1 DPP9 UBAP1 ATP8A1 BCL2L11 KIFC3 RRAS2 SEC22C KIAA0753 MTSS1 PRSS3 PPM1K WARS1 RUBCNL RNF185 SHLD1 ARHGEF40 DOCK5 TOP1MT MLC1 LRFN5 EIPR1 RAB27A CELF1 DLGAP4 MTMR11 PEA15 DCLK2 EPN2 SFXN2 ST13 CARS2 LMNA ATP6AP1 IFT43 INIP MBOAT2 PCLO SPART SPATA18 GON4L CCDC66 EIF3E KIAA0586 ADAM9 NDFIP2 TXNDC11 HEXD FHL1 MED15 DNAJB5 TOP3B CLUL1 USP47 SIRAL1 PTDSS2 STK33 RHOT2 KANK1 DNM2 PFKFB3 DOCK9 PPP6R2 PRKCD CCNI MAPK8 MICOS10 PHYHD1 FANCI CCT5 PCBP4 REXO5 RAI14 LGMN DMKN WBP2 GBA1 PLOD1 ACOT8 ISCU EXOSC9 UBE2G2 SPATA7 LY6E HNRNPA1 SCN8A TSPAN31 NOD1 MVD UGGT2 TSPAN7 UQCRB HPCAL1 SNU13 SCN9A ADRM1 SLC11A2 GDI2 TSEN15 TTC23 GANAB INPP5B RAB34 ST7L NCDN BCS1L RFX3 NOL4 C14orf93 TSNARE1 FGFR2 SPTLC1 BLOC1S6 CIAPIN1 PKIA AP2A2 SNTB2 KCNJ1 ISYNA1 ARV1 AAMDC COL25A1 TRIM41 GRIA4 ACHE MAPK14 SLC29A1 ERMARD HIKESHI SETD2 RBPJ ACTR10 NCOA7 PFKL GLB1 C9orf85 ENDOV FARS2 ARL13B SLC25A39 SYTL4 ATL2 ARMC10 ZNF33A MPPE1 PRRC2C GPATCH2L PRR5 TBC1D22A MYEF2 TBC1D15 TUBA1A TXNRD1 CCT7 WASF3 EFHC2 EIF4A2 CD276 GGA1 ADCYAP1R1 SEPTIN7 DLG3 ITGB1 AFMID TTC7B ZMYM2 ZNF655 IPO8 CKLF NAT1 P2RX4 CIB1 SAR1B SS18 ABI2 CHD9 PPP1R3F PHYKPL DDX46 FKBP5 PPOX SMIM7 EPS8 ADAM15 ELMO1 ITGB3BP RALGAPA1 RAB5A EIF4G3 SCIN SYT14 ABI1 ULK4
Column: NIHMS547299-supplement-3.xlsx-MXE-GeneID
Caption: available cDNA library (Human MTC Panel II, Clontech) using primer pair 1 and 2 (**Supplementary Table 2**)

Paper: PMC4146490 (part 1 of 2)
